Gene lists read by software from the paper's tables and supplementary files (Rummagene). Names were converted to human gene symbols, whatever the organism studied; row order is not kept.

Genes (37): ACYP2, ARL11, ATOX1, C5, CBR1, CERT1, CHCHD10, CRYBB1, CSRP3, CYRIB, DNASE1L2, ECM1, ENPP5, ERH, FAP, FURIN, GHRL, GSTP1, HSPA1A, IL1R1, IL1RN, ITIH2, LEMD1, MAP1LC3A, MCEE, MCL1, NDUFV2, NPNT, PARVA, PPP1R1A, SELENOW, SNRPG, SRA1, STX4, SUMF2, TRA2B, TTN
Column: cc9-7-e1203-s001.pdf-4-SUOX

Genes (45): ABHD14A, ACTN2, ADAM10, ADAMTS13, ADAMTS6, AFM, ARHGAP1, ASGR1, BAGE3, BPNT1, CDH3, CST4, DBI, ENO3, FH, FTL, GABARAP, GABARAPL1, HDGFL3, HSPA1A, HSPA8, IL19, ITGB7, KLKB1, MB, NPS, NUDT5, NXPH1, PANK3, PCSK2, PCYOX1, PDIA6, PEA15, PEAR1, POMGNT1, RANBP3, SPINK1, STX12, STX8, TMPO, TNFRSF1B, TNNI2, TRAF1, UBE2E1, VTI1B
Column: cc9-7-e1203-s001.pdf-5-ATP5J

Genes (44): A1BG, AIF1L, AKR1A1, ATRN, B4GALT2, CALB2, CLEC3B, CNN2, COTL1, CRISP2, CRTAC1, CXCL9, EGF, FKBP6, HERC5, HSPA1A, HSPA1B, HSPB6, IDI1, ILF3, ITIH1, LONP1, MLF1, MSMB, NCMAP, NR1H2, NUDC, NUDT9, OIT3, PCDH9, PCDHGA12, PELO, RBFOX2, RBP5, SDC3, SDF2L1, SEMA6C, SERPIND1, SIRPB2, SRSF7, TNFRSF13C, TNFRSF1B, TNNT2, TXNDC12
Column: cc9-7-e1203-s001.pdf-6-SUMO2

Genes (46): ALKAL2, AMH, APOA1, APOM, ARHGAP36, ASPN, ATP1B2, B3GNT2, BOLA3, BTD, C14orf93, C6, CAPG, CCL23, CHFR, CLSTN3, COMT, CPQ, DARS1, FBXL4, FLT4, FN1, FSTL3, HDGF, HS3ST5, IDI2, INA, KDR, LY6G6C, MZF1, NAALADL1, NAGPA, NAP1L1, NAT1, NPFF, PGLYRP2, REG3G, SERPINA7, SOD2, SPOCK1, SUB1, SULF2, TFRC, TMEM132D, TPMT, VAV3
Column: cc9-7-e1203-s001.pdf-7-PDHX

Genes (11): CARD8, DOCK8, HYOU1, MS4A1, NOD2, STAT3, STING1, TAOK2, TMPRSS15, TNFRSF11A, TNFRSF6B
Column: cc9-7-e1203-s001.pdf-9-Gene

Paper: PMC11789895
